Paper: PMC13815402
Gene lists read by software from the paper's tables and supplementary files (Rummagene). Names were converted to human gene symbols, whatever the organism studied; row order is not kept.

Column: mmc1.docx-0-Nearest_Gene
Genes (21): ATG5, CBX7, CDKN2A, CEP120, DNAH11, DTNB, ELL2, JARID2, KLF2, MYNN, PREX1, PSORS1C1, RFWD3, SMARCD3, SOHLH2, SP3, SRCAP, TNFRSF13B, TOM1, ULK4, WAC

Column: mmc2.docx-0-Gene
Genes (17): ATG5, CDKN2A, ELL2, JARID2, KLF2, MYNN, PREX1, PSORS1C1, RFWD3, SMARCD3, SOHLH2, SP3, SRCAP, TNFRSF13B, TOM1, ULK4, WAC

Column: mmc4.docx-0-Gene
Genes (20): ATG5, CDKN2A, CEP120, DNAH11, DTNB, ELL2, JARID2, KLF2, MYNN, PREX1, PSORS1C1, RFWD3, SMARCD3, SOHLH2, SP3, SRCAP, TNFRSF13B, TOM1, ULK4, WAC
